Paper: PMC3522055
Source: Rummagene, which extracts columns of genes from supplementary tables. Genes are given as human symbols even where the study used another organism, and not in the table's order.

Column: 1476-4598-11-67.nxml--Gene_name
Caption: study, we compared the gene expression patterns of cells following the down-regulation of coronin **3**  mRNA expression of metastasis-related genes after down-regulation of coronin 3CDH11CDH6CTSKCTSL1CXCL12CXCR2ITGA7MMP9SMAD4TIMP3VEGFA
Genes (11): CDH11, CDH6, CTSK, CTSL, CXCL12, CXCR2, ITGA7, MMP9, SMAD4, TIMP3, VEGFA
